Gene lists read by software from the paper's tables and supplementary files (Rummagene). Names were converted to human gene symbols, whatever the organism studied; row order is not kept.

Genes (1630): A4GALT AASDHPPT ABAT ABCF2 ABHD5 ABI2 ABLIM2 ACAD10 ACAP3 ACP2 ACSF2 ACTA2 ACVRL1 ADAMTS14 ADAMTS2 ADAMTSL3 ADAP1 ADARB1 ADD1 ADD3 ADGRA3 ADGRD2 ADGRL3 ADHFE1 ADIPOQ ADIPOR2 ADNP ADORA2A ADORA2B ADPRH ADRA1B AEN AFF2 AFG3L2 AGBL4 AGO1 AGPAT4 AHCTF1 AHNAK2 AKAP10 AKAP17A AKAP8L AKAP9 ALDH1A3 ALDH1L2 ALDH6A1 ALG8 ALK ALMS1 ALOX5 ALS2CL AMPD1 ANAPC15 ANGPTL2 ANGPTL4 ANK2 ANK3 ANKH ANKIB1 ANKLE2 ANKMY2 ANKRD10 ANKRD12 ANKRD13B ANKRD17 ANKRD44 ANLN ANO6 ANOS1 ANXA11 AOC3 AP3B2 AP5Z1 APBA1 API5 APOOL APPBP2 APPL2 ARCN1 ARFGEF3 ARG2 ARHGAP11A ARHGAP19 ARHGAP28 ARHGAP6 ARHGEF1 ARK2C ARL15 ARL5A ARL6 ARMC1 ARMC9 ARRDC4 ARSI ASB13 ASCC3 ASH1L ASNS ASNSD1 ASPG ASPH ASPM ASPN ASPSCR1 ASXL3 ATAD5 ATF1 ATG13 ATG16L1 ATP1A1 ATP2B4 ATP6V0A2 ATP6V0C ATP6V0E1 ATRX ATXN1L ATXN7 AURKA AURKAIP1 B3GNT4 B3GNT9 B4GALT3 B4GALT6 BAHD1 BAMBI BARD1 BAZ1B BBOX1 BCDIN3D BCL7A BCLAF1 BEND3 BEND7 BICC1 BIRC2 BIRC7 BLM BLOC1S3 BMAL1 BMF BMP4 BMPR2 BMS1 BOK BPGM BPTF BRAP BRCA1 BRCA2 BRD1 BRD10 BRD7 BRD9 BRF1 BRI3BP BRICD5 BRPF3 BRWD1 BSG BTBD7 BTBD8 BTG2 BTG3 BTN1A1 BUB1 BUB1B C1QTNF1 C1QTNF3 C1QTNF5 C1R C1S C2CD2L C4A CA9 CAAP1 CABIN1 CABLES1 CACHD1 CACNB4 CACNG7 CALD1 CALML4 CAMK1D CAMK1G CAMK2D CAMKMT CAMTA1 CAND1 CANX CAPN3 CARD9 CARF CARMIL1 CASP10 CASP8AP2 CASQ2 CBR4 CBX5 CCAR1 CCDC174 CCDC51 CCDC88A CCL4 CCN1 CCN2 CCN4 CCNA2 CCNB2 CCNB3 CCNG1 CCPG1 CCSER1 CD101 CD151 CD2AP CD86 CDA CDAN1 CDC20 CDC42EP3 CDC5L CDC7 CDH11 CDH13 CDH2 CDH6 CDK1 CDK6 CDK8 CDKL5 CDKN1A CDKN3 CDPF1 CDR2 CDYL2 CELF2 CELSR3 CENPC CENPE CENPF CENPH CENPI CENPL CENPN CENPO CENPP CENPQ CENPT CENPW CEP135 CEP170 CEP19 CEP192 CEP20 CEP250 CEP55 CETN1 CETP CFAP36 CFAP91 CFL2 CGAS CGRRF1 CHAC1 CHAF1B CHD1 CHD4 CHGB CHID1 CHRNB2 CHST11 CHST12 CIAO3 CIAPIN1 CIBAR1 CIDEA CILK1 CIRSR CISD1 CIT CITED4 CKAP2 CKAP2L CKAP5 CLCN4 CLCN6 CLDN5 CLEC3B CLIC2 CLMP CLPX CLSPN CLSTN3 CMTM4 CMTR1 CNMD CNOT1 CNOT7 CNTD1 COG4 COL12A1 COL23A1 COL26A1 COL4A5 COL4A6 COL5A2 COL6A1 COL6A2 COL6A3 COMP COP1 COPS7B CPAMD8 CPAP CPE CPT1A CPZ CRB1 CRTAP CSDE1 CSNK1A1 CSRNP1 CTCF CTDSPL CTDSPL2 CTHRC1 CTNNBIP1 CTPS2 CUBN CWC15 CWC22 CXCL12 CYLD CYP1B1 CYP20A1 CYP27A1 CYP2D6 CYP39A1 CYYR1 DAP DBF4 DBF4B DBX1 DCDC2B DCK DCP2 DCXR DDAH1 DDHD2 DDX11 DDX18 DDX20 DDX31 DDX46 DDX47 DDX49 DDX50 DDX51 DDX55 DDX6 DEF6 DEK DENND2B DENND4C DENND6A DEPDC1B DEPDC7 DERL3 DGCR2 DGKE DGKQ DGUOK DHCR24 DHX15 DHX37 DHX40 DHX8 DIP2C DISP1 DLG5 DLGAP5 DLK2 DLL1 DNA2 DNAJC11 DNAJC16 DNM1 DOCK1 DOCK10 DOCK11 DOCK5 DOCK7 DOK2 DONSON DPP10 DPT DPYD DPYSL2 DPYSL3 DRG2 DSCC1 DSEL DSG2 DSN1 DTD1 DTL DTNB DUS4L DUSP11 DUSP23 DUSP3 DUSP5 DUT DYNC2I2 DYNC2LI1 E2F2 E2F5 E2F8 EBF2 ECM2 EDIL3 EDN2 EDNRA EEF2K EEPD1 EFEMP1 EFHD2 EFR3B EGFL7 EGFLAM EGFR EHBP1 EIF2AK4 EIF2B5 EIF2S1 EIF4ENIF1 EIF5 EIF5A2 ELL2 ELMOD2 EME1 EML1 EML4 EML5 EMP2 ENHO ENO2 ENOX1 ENOX2 ENPP3 ENPP4 EPC1 EPC2 EPDR1 EPHA3 EPHB2 EPN2 EPS8 ERCC6L ETNK1 ETV4 EVA1B EXOC5 EXOC7 EXOSC8 EYA3 F3 FAM114A1 FAM135A FAM13B FAM193A FAM199X FAM20A FAM219B FAM3C FAM53B FAM76B FAN1 FANCD2 FANCG FANCI FAP FASN FAT1 FAT3 FAT4 FBLN1 FBLN2 FBN1 FBN3 FBXL17 FBXO25 FBXO32 FBXO40 FBXO9 FBXW11 FEZ1 FGL1 FHIT FHL1 FHL5 FIBIN FICD FKBP5 FLI1 FMN1 FNBP1 FNIP1 FOXM1 FOXN3 FOXO6 FRMPD3 FRYL FSTL3 FYCO1 G0S2 G2E3 GABARAPL2 GABPA GABPB1 GALC GALK2 GALNT11 GALNT15 GALNT16 GAMT GAS6 GASK1B GCNT7 GDPD1 GEMIN6 GET1 GFPT1 GFRA1 GGA2 GGPS1 GIGYF2 GINS2 GIT2 GLB1L GLE1 GLIS1 GLRX GLT8D2 GLYR1 GMFB GNA12 GNA13 GNPTAB GNPTG GNRH1 GNS GOLGA1 GOLGA3 GP1BB GPALPP1 GPATCH1 GPATCH11 GPATCH2L GPC4 GPR155 GPR75 GPSM1 GPSM2 GPT2 GPX4 GRHL3 GRK3 GRTP1 GSAP GSKIP GSN GSTM2 GTF2I GTF3C1 GTF3C3 GTF3C5 GTF3C6 GTSE1 GUCD1 H2AZ1 H4C1 H6PD HAND2 HAS2 HASPIN HAT1 HAUS1 HAUS6 HBP1 HBS1L HDAC10 HDAC2 HDHD5 HDX HECTD4 HECW1 HELLS HELZ HELZ2 HERC3 HEY1 HEY2 HGF HHIPL1 HIVEP1 HIVEP2 HJURP HK2 HMGB1 HMGB2 HMGN5 HMGXB3 HMMR HNRNPDL HNRNPM HNRNPR HOPX HOXC9 HPDL HPGDS HPRT1 HPS4 HS2ST1 HS6ST2 HSD17B11 HSD17B7 HSF4 HSP90AB1 HSPA12A HSPA4L HSPA5 HSPA8 HSPBAP1 HSPE1 HSPH1 HTR2B HTT ICOS IDS IFIH1 IGF1R IGFBP3 IGFBP5 IGFBP7 IKBIP IKBKE IL12RB2 IL15RA IL17RD IL18 IL1RAP IL31RA IL34 IL6 ILKAP IMPA2 INCENP INO80C INTS1 INTS4 INTS6L IPO9 IQGAP1 IRAG1 ISM2 ITFG2 ITGA4 ITGA8 ITGAV ITGB3BP ITGB4 ITGB5 ITIH5 ITPK1 ITPR2 JADE3 JAG2 JCAD JPH2 KANK1 KAT6A KCNJ3 KCNK1 KCNK17 KCNMB1 KCTD12 KCTD9 KDM1A KDM3A KDM3B KDM4C KDM5A KHDRBS3 KIAA0753 KIAA1210 KIAA1958 KIF11 KIF15 KIF16B KIF20A KIF26A KIF3B KIF4A KITLG KLF13 KLF7 KLHDC10 KLHDC4 KLHDC8A KLHL15 KLHL28 KLHL36 KLHL8 KMT2C KNL1 KNTC1 KPNA2 KPNA3 KRR1 KRT7 L3MBTL4 LAMA4 LAMA5 LAMB2 LAMP3 LARGE1 LARP1B LARP4 LARP7 LATS2 LBH LBR LDB2 LDLRAD4 LEKR1 LEO1 LGALS1 LGALS3 LGALS8 LGALSL LGI3 LHFPL5 LHX9 LIFR LMBRD1 LMBRD2 LMNB1 LMNB2 LMO4 LMOD1 LONP1 LOXL2 LOXL3 LRCH2 LRG1 LRIG1 LRP4 LRP5 LRP6 LRPAP1 LRRC32 LRRC38 LRRC58 LRRC75A LRRC8B LRRC8C LRRC8D LRRK1 LRSAM1 LSAMP LSM11 LSM14B LSM4 LTBP1 LUC7L2 LUZP1 LYAR LZTS3 MACO1 MACROH2A1 MACROH2A2 MAD2L1BP MAFK MAGI3 MAMDC2 MAN2B2 MANBAL MAOB MAP1B MAP2 MAP3K5 MAP3K7CL MAPK8IP3 MARK3 MARVELD3 MAST4 MASTL MBNL3 MBTD1 MCC MCM3 MCM3AP MCM4 MCM9 MCRIP2 ME1 ME3 MEAK7 MED1 MED10 MED18 MED6 MED7 MEGF10 MELK MEOX1 MERTK MESD METTL21A METTL9 MFAP1 MFAP5 MFN2 MGARP MGAT4C MGME1 MIB1 MICAL1 MICAL2 MICOS10 MICU2 MIGA1 MIMS2 MINDY4 MIS18BP1 MKI67 MKRN2 MKX MLANA MLF1 MLLT1 MLLT3 MMP13 MMP2 MMP23B MMP7 MMS22L MOB2 MOB3C MOV10 MPST MRPL22 MRPL27 MRPL33 MRPS10 MSL3 MSRA MSTN MTFR2 MTHFR MTIF2 MTMR9 MTPAP MXRA8 MYBL2 MYCBP2 MYH10 MYH9 MYLK MYO1C MYO1D MYO5A MYOCD MYOF MYSM1 N4BP2L2 NAA15 NAA25 NAA30 NAA35 NAALADL2 NABP1 NADK NANS NARF NASP NBEA NBL1 NBN NCALD NCAPD2 NCAPG NCAPH NCAPH2 NCBP1 NCLN NCOA3 NDRG4 NEDD9 NEK2 NELL1 NET1 NETO2 NFATC2 NFIA NFKBIA NGLY1 NHERF2 NHLRC3 NHSL1 NIBAN1 NIN NINJ1 NINL NIPA1 NIPAL3 NKRF NKTR NME7 NNT NOC3L NOLC1 NOP58 NOX5 NPAS2 NPC1 NPL NPM2 NPR3 NPRL3 NPY NQO1 NR2C1 NRBF2 NRDE2 NRF1 NRK NRN1 NSDHL NSL1 NSMCE3 NT5C1B NT5C2 NTNG1 NUBP2 NUCKS1 NUCLEOLIN NUDC NUDT1 NUDT4 NUDT6 NUF2 NUP153 NUP155 NUP214 NUP35 NUP93 NUSAP1 NXPE3 OAT OAZ2 OBI1 ODF2 OGA OGFRL1 OGG1 OGN OIT3 OLFM1 OMA1 ORC1 ORC5 OSBPL6 OSTM1 OSTN OTUD4 OTUD6B OTULINL P4HA3 P4HB PABIR1 PABPC4 PAFAH1B2 PAG1 PAM PANK1 PAPOLA PARD3 PARG PAWR PAXBP1 PAXIP1 PCF11 PCMTD2 PCNX1 PCSK5 PDAP1 PDCD1 PDCD7 PDE6D PDE7B PDE9A PDGFA PDGFB PDGFRA PDGFRB PDGFRL PDIA4 PDIK1L PDLIM3 PDLIM4 PDS5B PDZD2 PELI1 PENK PER2 PEX11G PFN2 PGAP1 PGF PHC3 PHF19 PHF20 PHF20L1 PHF5A PHF6 PHGDH PHIP PHLDA2 PHLPP1 PHLPP2 PHRF1 PHTF1 PIBF1 PIF1 PIGL PIGN PIK3AP1 PIK3CB PIK3R3 PINX1 PITRM1 PKD1 PKN2 PKNOX1 PLA2G4A PLAAT1 PLCE1 PLCL2 PLCXD2 PLEKHB2 PLEKHF2 PLK1 PLK2 PLK4 PLOD2 PLPP1 PLPP7 PLSCR1 PLTP PLXDC1 PLXDC2 PLXNC1 PLXND1 PNN PODXL2 POFUT3 POLR3E POLR3H POP4 POPDC1 POU2F1 PPARA PPARG PPDPF PPFIA1 PPIG PPIP5K2 PPM1F PPM1G PPM1L PPME1 PPP1R13B PPP1R3B PPP1R3C PPP1R3E PPP1R8 PPP2R2B PPP2R3B PPP2R5D PPP3CB PPP4R2 PRC1 PRDM1 PRDM10 PRDM15 PRDX1 PRIM2 PRKAG3 PRKCA PRKCI PRKD3 PRKG1 PRLH PRMT3 PROSER2 PRP4K PRPF4 PRPF40A PRPSAP2 PRR5 PRR5L PRRC2B PRRC2C PRRG3 PRRX2 PRSS12 PSD3 PSEN1 PSEN2 PSMA2 PSMC1 PSMD12 PSMD13 PSMD14 PSMD6 PSME3 PSME4 PSPC1 PTCD2 PTGFRN PTGR1 PTGS1 PTGS2 PTP4A2 PTPN14 PTPRM PTX3 PUM2 PUS7 PVALB PWP2 PXDC1 PXDN PXYLP1 PYGB QPCT QRICH1 QSER1 RAB20 RAB21 RAB33A RABL3 RACGAP1 RAD17 RAD18 RAD50 RAD51 RAD54L RAI14 RALGAPA2 RANBP1 RANBP2 RANBP3 RANGAP1 RAP2B RAPGEF4 RARB RARS1 RASA1 RASD1 RASL11B RASSF3 RASSF8 RBBP6 RBBP7 RBM12B RBM18 RBM19 RBM24 RBM25 RBM45 RC3H1 RCBTB1 RCC1 RCN1 RDX RECQL REEP1 REEP3 RELT REPS1 REST RETREG3 REV3L RFC2 RFLNA RFWD3 RFXAP RGMB RGS3 RGS9BP RHBDF2 RHOBTB3 RHOF RHPN2 RIF1 RILPL1 RIMBP3C RIMKLB RIN3 RINT1 RIT1 RLF RLIM RND3 RNF10 RNF122 RNF128 RNF138 RNF139 RNF151 RNF168 RNF8 RNGTT RNMT ROBO1 RPA3 RPAP1 RPL22L1 RPS19BP1 RPS6KA1 RRAD RREB1 RRM2 RRM2B RSBN1L RSF1 RSL1D1 RSL24D1 RSPO4 RSRC2 RTEL1 RUMY1 RUNX1 RWDD2A RWDD2B RXFP2 RYR3 SACK1D SAFB SAFB2 SALL4 SAP30 SAPCD2 SARDH SART3 SASS6 SATB1 SATB2 SAXO6 SBF2 SBNO1 SCAF8 SCAMP1 SCARF2 SCD5 SCN4A SCRN3 SDAD1 SDC2 SDC4 SDE2 SDR16C5 SEC16B SEC22C SEC24D SEC63 SEL1L SELENOM SELENOS SEMA5B SEMA6A SERGEF SERPINE2 SERPINF1 SERPINH1 SERPINI1 SERTM1 SETD1B SETD7 SETX SF3B3 SFMBT1 SFPQ SFRP4 SFT2D2 SFXN1 SGCG SGK1 SGK3 SGO1 SGPL1 SGSM2 SGTA SGTB SH2B3 SH3BP2 SH3BP4 SH3D19 SH3RF1 SHC4 SHOX SHROOM1 SIK1 SINHCAF SIRT1 SKA3 SLA SLAIN2 SLC12A4 SLC16A1 SLC16A6 SLC1A4 SLC24A5 SLC25A13 SLC25A29 SLC25A32 SLC25A51 SLC29A4 SLC2A3 SLC2A6 SLC35D4 SLC36A4 SLC38A1 SLC38A2 SLC39A14 SLC43A2 SLC44A3 SLC44A5 SLC60A1 SLC6A15 SLC9A8 SLCO4A1 SLIT3 SLMAP SLN SLTM SLX4 SMAD5 SMARCA5 SMARCD3 SMARCE1 SMC2 SMC3 SMC4 SMC6 SMOX SMS SMURF2 SMYD1 SNAI2 SNAP47 SNCAIP SNX22 SNX4 SNX8 SOAT1 SOCS6 SORBS1 SORCS2 SOX3 SPATA13 SPC25 SPECC1 SPINT1 SPON2 SPOPL SPPL2A SPPL2B SPPL3 SPRTN SPRY3 SPTAN1 SREK1IP1 SRSF1 SRSF11 SSB SSBP2 SSTR2 SSX2IP ST3GAL4 ST6GAL2 ST6GALNAC6 STAG1 STARD13 STARD3 STARD5 STC2 STIL STK35 STOM STON1 STOX2 SUCLG1 SUGP1 SULF1 SULF2 SULT1B1 SULT1E1 SUPT6H SURF6 SUSD1 SUSD6 SUV39H2 SUZ12 SVEP1 SYF2 SYNCRIP SYNDIG1L SYNGR3 SYPL2 TACC3 TAF1 TAF12 TAF13 TAF1B TAF3 TAF4 TAF5 TAGLN TAOK1 TBC1D14 TBC1D31 TBC1D32 TBX1 TBX18 TCEA1 TCEA3 TCERG1 TCF20 TCF7 TEAD4 TECPR1 TEF TERF1 TERF2 TESK2 TEX10 TFDP1 TFRC TGFB2 TGFBRAP1 THRAP3 TIAM1 TICRR TIGD5 TIMP3 TIPARP TIPE3 TIPIN TJAP1 TJP1 TKT TLE4 TLK2 TMCO1 TMED8 TMEM120B TMEM126A TMEM131 TMEM144 TMEM161B TMEM168 TMEM17 TMEM201 TMEM204 TMEM209 TMEM229B TMEM254 TMEM26 TMEM41B TMEM45A TMEM61 TMEM64 TMEM69 TMOD1 TMPO TMTC1 TMTC3 TMTC4 TNFSF4 TNPO1 TNRC6B TNS3 TOB2 TOGARAM1 TOM1L1 TOP2A TOPBP1 TOR1AIP1 TOR2A TP53BP1 TP53BP2 TP63 TPX2 TRAF1 TRAF5 TRAIP TRAK1 TRIB2 TRIM33 TRIM55 TRIM65 TRIP13 TRIT1 TRMT1L TRRAP TSHZ2 TSHZ3 TSKU TSPAN12 TSPAN2 TSPO TSSC4 TTC39B TTC8 TTF1 TTK TUBA3E TUBE1 TWIST2 UACA UBAP2 UBASH3B UBE2N UBE2Q2 UBE2V1 UBE3A UBR5 UBXN2A UBXN2B UBXN7 UCHL1 UCKL1 UGT2A1 UHRF1 UNC119 UNK UPB1 UPF2 URM1 USP31 USP37 USP4 USP42 USP45 USP54 USPL1 UTP6 VAV2 VCAN VCPIP1 VEGFA VIPR1 VOPP1 VPS11 VPS18 VPS26A VPS54 VRTN VSTM4 VWA8 WARS1 WARS2 WBP4 WDFY2 WDHD1 WDR3 WDR33 WDR4 WDR43 WDR83 WDR91 WFDC1 WFIKKN1 WNK2 WWC3 WWTR1 XPO5 XPO6 XRCC2 XRCC4 YPEL2 YTHDF1 ZBED1 ZBTB14 ZBTB2 ZBTB40 ZBTB41 ZBTB7B ZC3H12C ZC3H13 ZCCHC24 ZCCHC9 ZFAND2A ZFAND4 ZFAND5 ZFX ZFYVE16 ZFYVE9 ZMYM2 ZNF148 ZNF217 ZNF292 ZNF302 ZNF318 ZNF326 ZNF407 ZNF451 ZNF488 ZNF521 ZNF532 ZNF536 ZNF592 ZNF608 ZNF618 ZNF711 ZZZ3
Column: Data_Sheet_2.xlsx-Sheet1-Unnamed_2
Caption: Supplementary Table **S2**  Click here for additional data file

Paper: PMC6157316
